Source: Rummagene, which extracts columns of genes from supplementary tables. Genes are given as human symbols even where the study used another organism, and not in the table's order.

Genes (16): RBPJ, MAML3, AKAP9, KMT2A, ADGRG4, PRKDC, PCSK7, MAP3K1, KDM6A, KAT6B, TOP2B, CHD1, GRIA3, NEK3, HSP90B1, VEGFC
Column: v1.xml-Table_4-Gene_Name

Genes (16): PIK3R6, TSC2, PIK3CG, PIK3C3, PIK3R1, PIK3CA, PIK3AP1, PIK3R4, MTOR, PIK3CD, PTEN, TSC1, PDK1, PIK3C2B, PIK3C2A, PIK3C2G
Column: v1.xml-Table_5-Gene_Name

Paper: PMC3989421
